Paper: PMC10041382
Gene lists read by software from the paper's tables and supplementary files (Rummagene). Names were converted to human gene symbols, whatever the organism studied; row order is not kept.

Column: JSP2-6-e1237.nxml--Abbreviation
Caption: Differential expression analysis comparing MC2 to control revealed **3**  Top upregulated differentially expressed proteins (DEPs) comparing MC2 to control in endplate‐near bone marrowLOXL2TIGARCAVN1PEDFMYO1Cα‐SMASEM3AISLRITIH2SEM3CAPOA1F13AECM1MIMEPLIN1KCRBBGNKNG1POSTNLUMDCNCO6A1BGH3FMODGPDAAPOHPRG4HSPB1STATH14
Genes (20): APOA1 APOH BGN DCN ECM1 F13A1 FMOD HSPB1 ISLR ITIH2 KNG1 LOXL2 LUM MYO1C PLIN1 POSTN PRG4 SERPINF1 SOAT1 TIGAR
